Paper: PMC9241446 (part 9 of 50)
Source: Rummagene, which extracts columns of genes from supplementary tables. Genes are given as human symbols even where the study used another organism, and not in the table's order.

Column: DataSheet_1.xlsx-Supplementary_file_1-Unnamed_18
Caption: R-packages limma (28) and clusterProfiler (29) respectively. The gene set libraries for GSEA ( **Supplementary File 1**)  Gene set library for GSEA  Click here for additional data file
Genes (1807): STX1A, FKBP1A, RNF187, ANKRD1, PRTN3, HTR1A, GUCA1A, PIGV, KITLG, PCK1, CLEC6A, PSME3, SRSF9, RELA, MRPS11, GREM1, CHEK1, HOXA1, TNFSF4, HDGFL3, CATSPER4, TRMT6, STS, DRD1, SEC61B, INSL6, SCN1B, NPRL3, HPGD, PTPN4, PSMC2, CHMP5, CASQ2, LRP1, GAPDHS, TNIK, PRDM6, SMARCA4, NCKAP1, ZW10, PIK3C3, AVP, MRM3, ATP5F1D, PPP1R12C, TGFA, DNLZ, CSK, STAP1, ATP5PO, ALDH18A1, TMEM108, GPR183, TSGA13, FXYD6, CUL4A, FBXO5, NPFFR1, RPL36A, DGKE, GPI, CACTIN, MET, LEP, SULT6B1, CHST10, PSMA1, NUP58, BUB1, AKT2, ADCY4, TIMM13, CDH15, IL36RN, KAT5, POPDC1, BID, CRLF2, ATP6AP1, LGALS3, CTNND2, CHRD, EPB41, SCN7A, LIMS1, COL2A1, LPCAT3, NEIL2, NCK1, CHI3L1, ADRA1B, MVD, CNOT9, AGA, MRPS9, MT1X, CD28, ABCB7, TSR1, TLR7, SUCLG2, CHMP2A, FGA, WDFY2, RBL2, WLS, GIPR, SRSF4, DAB2IP, IFT27, ADGRA2, ATP4A, MAPT, MAGOHB, CHRNE, RASGRP1, PNPLA2, C5AR2, RPL28, FFAR3, NUP42, ASF1A, EPPK1, BIRC5, DENND3, SLC66A3, GPR17, H1-5, SLC1A3, CALM3, PRKAA1, DLC1, MYH6, NUSAP1, CNTN2, IL6, CLSTN2, TERF2, IGF2, SHC1, HTR4, CES1, KMT2A, SCARF1, ERLEC1, VAMP7, PLXNB3, RAMP2, PPIH, PDE2A, SERPINE1, C4BPB, DLG3, ATG2A, HIP1R, YWHAB, SLC5A7, ITGB7, CPEB3, CHCHD5, RHEB, SHANK3, BAX, ZFPM1, SKAP2, S100A12, SGCD, CALML4, FGF2, PLCD3, IL1A, POLR1H, SEPHS2, VIL1, MELTF, DMAP1, PEX2, SLC26A3, NRAS, NIBAN2, DKC1, APP, DLL3, MED25, FARSB, IL1RAP, LRRN2, MYH3, GCK, STAT5A, ITGA2, NEU2, TGFBR2, IRS1, PDCD2, GLA, PDE7B, NUP93, AURKC, IFNB1, APBB1, HPGDS, ERBB2, ORC6, NPTXR, PIK3R1, SPRY1, RPS27A, PSMD9, GPS2, KLK2, NCSTN, PNPLA4, IFNL1, ADAM17, RPS19, CXCL9, TELO2, LRP2, PAFAH1B2, STOX1, DMAC2L, NCF1, CATSPERG, CSNK2B, ID1, AMTN, UGP2, RASA1, IDE, CD84, PMPCA, HRAS, SEM1, AGO3, IL27RA, APOB, TNIP1, PLA2G1B, MAN2B1, UBE2D1, PPT1, GPER1, PRUNE1, CLTC, ATF2, PAX2, ZNF675, ABCA5, GLDC, WFIKKN2, SLIT2, TMBIM4, SPRTN, MPPE1, TRIM13, AKT1, AIDA, FCER1G, DDX3X, FCGR1A, ADH7, PTH2, TEP1, HKDC1, PLCD4, ITGA8, ADIPOR1, FGF12, ANP32B, LDLR, COL9A2, RNF168, HSPA2, MYF6, RNF126, CACNG3, CNTN1, GATA3, WNT4, JAK1, S100A9, PBLD, EBF3, STMN1, MAPKAPK5, DTL, DMTF1, CD81, APOE, DROSHA, CCNT2, PDCL3, EGFR, TRPM2, LRG1, ZC3H12A, POLR1E, NOCT, DDIT3, CDY1, YME1L1, POLD2, MIS18A, ADCY2, ATF6, SLC7A1, GTF2I, ABCG1, ARHGEF5, GK3, PANK2, MDFI, DDRGK1, CTAGE4, CHMP4C, NLRX1, PIGH, ZNF658, ZFYVE9, MEI4, HYAL2, EHHADH, DACT1, MESP1, DACT3, DYNC1H1, NOX1, LPIN2, AXL, BMPR1A, RALB, TF, HTR2C, TBC1D9B, CAPN10, MT1F, YPEL3, TP53BP1, PPIA, UTRN, GEMIN6, SLC19A2, ABCA1, DUSP8, ITGA6, PON3, CRB2, TAF4, MLXIPL, SLAMF1, KLKB1, PPM1D, ACVR2A, HSPA1B, DOK6, S100A4, NEDD4, CNIH2, MAP3K20, DDAH1, ABCB11, ATF4, ETHE1, TBC1D20, S100A8, OSMR, PARD6G, F2RL3, CEBPA, DAB2, IL4, BOK, KCNJ15, KIF20B, CIITA, UPF3B, PAPSS1, CLASP1, LARP4, ADGRL1, PIGR, HNRNPD, RPL11, DIAPH1, DTX4, KLB, TRRAP, SQLE, HSD17B3, NEUROG1, GAS6, MPHOSPH6, TNFAIP3, FGF10, FLT3, ADRA2A, PLXNB1, TBC1D14, XRN2, CDK7, LAMTOR1, H4C7, PMPCB, POLR3H, SOX18, APOC2, PSMD12, AGTR1, SLC26A6, MOSPD2, ROCK2, ATP5IF1, SNX10, LEPROT, CHST1, FOXC1, PTPN5, SHANK2, TUT1, ADCY3, ZNF275, SLC5A9, PDE4B, UCP1, CPNE5, SERPINE2, CTNNB1, RFWD3, ACVR2B, PARP14, FAR1, NEXN, OPN1MW, PRKAA2, CD226, CALML3, C1QA, ADA, PRKCD, GOLGA8Q, PLXNB2, AGO4, MEX3A, ENG, PSMD14, UGDH, PI4KA, PTX3, TFAM, NOL3, SLC26A5, CD44, SYNJ2BP, LRRC8B, TERT, PTK2B, HTRA2, LMX1B, RBMX, TAX1BP1, BMP2, CREB3L1, MUC21, FGD2, KPNB1, ENSA, CHST3, RAB38, TNP2, CAMK1, TOMM22, TPH1, PTPRC, DCP2, CCT6A, SLC5A4, STAMBP, VAMP2, STRA6, SHC2, FBP2, IFT56, CREB3L4, PPP3CC, TFF1, UQCRC1, FOXO1, RPS27L, GABRG2, FATE1, NBL1, TSC2, CARD16, NEDD4L, PID1, ADAM9, SCX, MOCS2, CRY1, SLC25A5, SLMAP, FMR1, TMCC1, LIN28A, UBA52, HLA-DPA1, ZIC3, UBE2D2, VMA21, PML, SEMA3E, NCR1, GALNT18, NMT2, GH2, SELENOS, ZDHHC3, YWHAG, ULK4, SLC22A11, PFDN6, GPRIN1, GLS2, POLE3, ROR1, XAF1, DDX19B, PLAA, TRPM1, DDAH2, CLNS1A, ETNK1, WDR91, F2RL1, EFCAB7, BLMH, ZFP36L1, SOX6, FKBP4, PKN3, ARL2BP, AGTR2, POT1, PKP2, TARDBP, SLC1A1, MCUB, ADCY9, NGFR, SLC26A9, SLC26A1, METAP1, NIPBL, SPOCK3, TBKBP1, ATF1, RAE1, UBE2O, GPRC5B, STUB1, BECN1, GALNT11, CLDN14, PAK1, ATG4C, CPTP, SOD2, LIN28B, PFN2, MMP14, PRKCH, ARFRP1, KRT19, MTHFD1L, PDXK, RRAGD, SFN, PAX8, MTMR2, SLC51A, PARVA, WDR83, NODAL, PINK1, GLUD1, SLC7A3, IL7, HPCA, MAPK12, PSMC6, TIMM10, DPAGT1, USP17L2, FASN, KIF5B, TOMM5, LEF1, KCNH2, AMDHD2, RUNX2, CYP4F12, NR5A1, MEIS2, ABL1, ALS2, PPCS, MCU, DGKG, PLA2G10, NOC2L, PPP1R13B, SUPT6H, CLU, PKN2, CENPM, ZFYVE19, SYT11, PTPRM, CROT, PHACTR1, ANGPTL3, CDK5R1, RAD9A, MCL1, RHOQ, AKAP9, ANKLE1, CERS2, CENPK, EEF1AKMT2, TP63, CLPS, SLC27A5, CD177, FOLR1, PIK3CD, STAC3, CD40LG, NKX2-5, GALNT13, MYH7, ABRACL, FOXA3, B3GNT7, CTSH, RTN4, RAB14, FLG2, ARTN, LAP3, CTDNEP1, CYP11B2, PAFAH1B1, PIK3CA, GPX8, AIMP1, LRFN5, PIK3R4, IFNG, NLGN3, DHX9, IL6ST, ARRB1, TPP1, PFKFB2, SDF2, SCP2, MYCN, CHMP3, PPP1R3E, SQSTM1, UBC, ASPA, PPP1R3F, KPTN, TAL1, NUP54, PLBD1, DDX60, RAB5A, PARK7, CYP2C19, WDR81, WASHC2C, ATP5F1A, SNTA1, ASH2L, CHMP2B, GLRX, NDUFS3, PTPN3, LTB4R2, UTF1, UGT2B7, NGEF, SMOC1, MYO3A, CIB2, IRF9, SARNP, GHRH, ODAD3, AAK1, TCAP, IFT88, ABHD4, SEMG2, PTPA, FOSB, PRKACA, PER1, MMP15, SCO2, GART, IWS1, FER, RTP5, PMAIP1, SPIDR, GALM, PIBF1, POLR2L, HPRT1, BLID, ZC3H11A, GSTA1, LRP6, GTF2H5, RPTOR, RPUSD3, KIT, NXPH2, G6PC3, ADAMTSL5, ATP1A3, BMAL1, TRPM4, CYP7A1, BRAF, IRAG1, RNF6, ST8SIA4, COL7A1, DCP1B, MEX3C, STX1B, RFX7, ACSBG1, SNX16, UGT1A8, GRM5, NT5C1A, VEGFA, PEX14, AMER1, SLC22A8, ATP11B, RREB1, PRKCG, HCN4, CACNG5, MTPN, TACSTD2, DDX5, CYLD, CBLL1, TENM4, CD9, CYP2J2, PIM1, SPACA3, PINX1, S1PR4, GAPDH, SLIT1, NECAB2, AMOTL2, COX6A1, IL31RA, LATS1, CLOCK, SOCS1, ZMYND11, RAB7B, CAMK2D, TECR, USP10, HSPA1A, SFI1, AKAP5, MFN1, LMOD1, COPE, CRB1, RPRM, CREB1, TLR3, ATP23, TLR2, ULK1, NDUFS5, CALR, MAN2A1, UBE2V2, ANKLE2, POMT1, EPS8L3, TPPP2, POLA2, SLC25A32, TMSB4X, STAM2, AQP7, PRDX5, CDHR2, PPARD, ADGRE1, OPA1, ATP5F1C, COPS6, HIKESHI, AQP1, STX18, TEK, TNP1, MGLL, FCGR2B, RGN, SEMA5A, ZG16, TRPV6, DEPDC5, NPC1, GTF3C2, METTL2B, ABCA12, TIAM1, CMPK1, EID2B, PATJ, PPDPF, RAD51D, XCL2, RPL10, LRP5, PLCE1, KDM1A, PDCD4, PDE12, FXYD3, MYH11, DPEP1, MCFD2, FOXO4, AGRN, SCARB2, STOX2, DTD1, GPD1L, DCTN1, RAB3A, SASH1, EXOSC3, SCNN1B, TBXAS1, SCN4B, EIF6, BIRC2, B3GNT6, HTR2A, GPAT3, RAD51, EI24, CBLB, RAMP3, IL23A, HAVCR2, PLAAT3, AP2A2, TRIM11, LY6E, DENND1A, CSPG5, SELENOK, PLOD3, DRD2, ADRB3, AMELX, KIF2C, H2BC1, CNOT1, PGAP1, CHRM3, RBMY1B, ADCY1, CDH13, ANGPTL4, NDRG4, PEX11G, HCN2, ADIPOR2, NOP10, VPS4B, ADAM8, CEP43, FMOD, HES5, SLX1A, OBSL1, LRP8, RPS3, PDE9A, AGO1, EEF1A1, NF1, SLCO1C1, MSH3, DDIT4, CASQ1, OR56A4, NUMA1, PTPRO, CNKSR3, RBX1, ATP2C1, DHX8, EPHA2, PSMC1, PTPRS, UCN3, CYP11B1, PTF1A, GSK3B, ABCB4, TUBGCP4, MYC, COL5A1, RFX6, STX4, CDC20, CCDC3, IFT43, CREB3, PHPT1, ACSM1, GSK3A, PKD1, RIMS1, LLGL1, MAPKAPK2, CYP2D7, STX5, TOM1L1, TACC3, NHP2, ERRFI1, HAND2, HRH3, MSH2, ITGAV, VSTM2A, CCNH, DIO2, SPRR3, FERMT3, DDX1, P2RX3, SLC2A9, INTS12, TM7SF3, EYS, PTEN, NPHP4, ERCC1, CDC16, DPYS, MBD3L2, JMY, CENPN, TFPI, BIN2, FCN1, LEMD2, AHCYL1, SYTL5, SOAT2, MYOM1, PPP1R42, TNFSF9, APOA1, KANK2, SPP1, PSMD10, XYLT1, PRPF19, IL12B, HGS, ALOX15B, TRIB3, FAS, KRT10, APOBEC3A, SLFN14, CXCL12, PPARGC1A, SLC39A10, MT3, RAB11FIP5, ATF3, IFNK, RAPGEF1, ACOT4, LCP1, IFITM3, SEC22B, SPI1, LAMP3, ITIH1, HYOU1, DGKQ, CHST6, TLR5, TRAK2, HCLS1, RAB5B, ACTA1, KCTD17, HAP1, SLN, MYL4, MTFR2, CLDN1, FGF8, CRPPA, RBBP5, BMP10, TENM3, PSMC3, GEMIN5, PXYLP1, RRS1, CTAGE15, ACVRL1, SKIC2, ADRA1D, SEMA3D, ROPN1, PCDHB7, ASIC1, USP6NL, IDS, TFR2, ACSM2A, ZCCHC9, RGS14, HNRNPU, MOCS3, RHOXF1, CLPB, MRE11, UBE2V1, MTNR1B, SCN2A, KXD1, ID2, VN1R4, CYFIP1, TUBGCP5, TAF6L, DOK7, AXIN1, HNF4A, TOGARAM1, IFITM2, SETD2, BIRC3, CXCL3, OPTN, DHCR7, SFRP2, LEO1, ALOX15, MAPK13, TBC1D28, HDAC3, RNF34, SNRPF, KLHL9, NUP98, MYOZ2, IKBKB, CUL4B, UIMC1, MAML1, RETSAT, HECW2, CCDC40, CYP27B1, PHKG1, LEPR, DNAJC7, H1-0, CAMK2N1, SLC22A9, CDCA2, DDB1, MEGF10, SLC25A34, TIPRL, PIWIL1, LRFN3, CHST4, FMNL2, IL2, SNX33, SH3BP2, EIF4G1, BCOR, MAD2L1, SGK1, PAIP2, FN1, P2RX4, CALM2, NOP53, RTN4R, PRKCQ, H2AC25, UFD1, EVL, FXN, MAP2K2, MED14, BLOC1S1, SPTSSB, CCDC22, PPP1CB, RIGI, ID3, SLC25A33, BMP4, PKN1, BCAT2, RNF7, HINFP, PHB2, EPHA3, FLT4, BBS4, CDK6, RPL27, MRPL10, PGP, PPIF, CCL11, AIFM1, PSMD13, MAPDA, BCL2L1, BRD8, APLNR, AKT3, PRODH, UCP2, AGO2, CCND2, MTMR4, MAN1A1, IRS2, C2CD4A, TSPOAP1, CDK15, ITGA10, LRRC7, ODAD2, CSN3, CYP1A2, ACOD1, EDNRA, ERCC4, ALDH8A1, FBP1, LRTOMT, CDKN3, PAXX, B4GALT2, HPD, ADD1, TNRC6A, ARF6, SBDS, RXRA, NLGN2, TMEM63C, CHRM4, FGFR2, ODC1, OR4C12, KDR, PMVK, LCE2B, MACF1, VIM, NHLRC1, RAB7A, ITGB1BP1, RUFY3, LIPH, USH1C, EZH2, SLPI, CORIN, CCR6, GRB2, FPGS, CALM1, PIK3R2, PON2, TPT1, PSMC5, MEX3B, MAVS, AFAP1L2, ESPL1, TFF2, RAB1A, FAM3D, GYG2, TTLL3, LHX1, PDILT, FBN1, SOX4, MSRB2, ORM2, COX17, POM121L12, NR4A3, SLC26A4, NSD1, WAC, TTBK1, IDI1, HAX1, MRPL32, TFAP4, ACTB, BICDL1, CDK1, ITPR2, HK2, NEU4, MYADM, RAN, CCNK, HLA-E, CRELD1, NDUFS4, MMACHC, CYP26C1, CAMK2A, NLGN1, LPIN3, MARCKS, FOLH1, CST9L, VPS28, MTMR3, CXCL8, BCAS3, KIF11, JCAD, CDKN1B, HOOK1, ARHGEF2, RBM22, LAMP2, CHM, BAG4, SGMS2, SP1, TUBA1B, MRPL1, SLC19A1, MT1H, TUBB2B, PEX11A, PRKD2, ITPR3, SLC18A2, ATP6V0D2, USP16, NUP85, BMP6, CLCF1, SLC35B3, MSH5, SNCA, GOLGA8J, KCNMA1, APH1A, ERN1, PGM2, UNC119, YAP1, GPSM2, CNGB1, CT45A1, TRIM39, LLGL2, HTR2B, PSME1, CHRNB1, FDX2, HNRNPC, LBP, PLEKHM2, MTHFD1, ZDHHC21, ATOX1, SPPL2B, SST, MAML2, GALNT15, STIM1, XDH, PYDC1, EPHA4, CXCL1, MT1G, NOD1, POLR3F, CRYGB, OMA1, CCL5, GTPBP4, SKAP1, RPL29, SUFU, TFAP2A, B3GNT4, MYL9, XPNPEP3, TNRC6C, RPL26, CFC1, STIM2, PF4, ARAF, TOPBP1, TNF, NOP2, IL6R, MRPS18A, MFF, SLC10A4, KDELR2, CYFIP2, SPAG1, UBAP1L, APLN, BBS5, SMG5, HDAC6, TFDP1, LDHAL6B, DGKD, GALT, PAF1, FOXA2, RGCC, RARB, HAS2, TMEM106B, SRGAP2, NSMF, CTLA4, PC, FLT3LG, ASAH2B, CIB1, NOTCH1, CENPO, LGALS9, TRA2B, STX19, PDE3B, IRF4, ATP6V0A4, MEST, SMARCB1, OTUB1, RHEBL1, ALDH2, LAMTOR2, USP2, RARA, PTGES, SEMG1, HK1, HAMP, TNFSF11, LCAT, CYCS, NUP62, CT45A5, APPL1, SFRP5, ACOX1, POLR3G, WNT11, HBEGF, OPRD1, NIFK, MAPK1, KCNK5, APOL2, RAB3GAP1, METRNL, RHNO1, LTF, RTN4IP1, MFNG, ACE2, PROS1, ATP6V1B1, SPR, HLA-DQB1, ORAI1, FASTKD2, GPR37, NRP1, ACOT1, SMARCD2, WNT8B, GH1, CCT6B, RTN4RL2, TAOK1, CAT, CNOT2, MYO1G, DRD3, PRKN, THY1, RNF5, PI4K2A, SOS2, TNNT2, PNPLA6, SKI, TSR2, MST1R, RBCK1, CEMIP2, FZD10, KHDRBS1, NFKBIA, FGF13, MUC1, CRK, CD209, OR56A1, S1PR1, PCDHB1, PHLDB2, STEAP2, PPIC, GNG12, KANK1, TLR6, DBR1, BCL2, CCR5, PPARG, CXCL13, C2CD5, MAGEA2, PIK3CB, RAPGEF3, CEP126, APOBEC3B, CLDN3, TCEA2, CASP8, GRIN3B, SLC5A1, DAND5, RYBP, ATP6V0D1, PSMD11, ATR, ULBP2, CSF3, EEF1G, ALOX12B, GTF3C6, FCER2, SULT2A1, DPP10, CNOT4, CTH, PFKP, GGTA1, APELA, S100A7, CUTC, DCSTAMP, CNTFR, DDX47, SLCO2A1, CFAP65, ALB, TBX20, CDH8, AP3M2, LYPLAL1, PTPN7, DACT2, HR, DEGS1, ATF6B, NFE2L1, FOXC2, BMPR1B, WNT5B, SULF1, ECE1, SFRP1, GLP1R, ROR2, CEACAM1, PDK4, CDK5, TADA3, TOLLIP, SOS1, MYRF, NTF4, STMN3, SDC3, ALPK3, EID1, AKAP12, PAH, SRSF3, PTGR1, MAPK10, ZP3, LIX1, TRIM31, GAS1, RAPGEF2, STX16, NT5C2, VKORC1L1, CENPL, TLR4, CSF1, CATSPER1, MBOAT1, RAB40A, FLT1, GRIK1, DNMT1, ROCK1, CDK10, KIAA1217, PCSK9, H4C2, TOB1, TPST1, GPR20, TRMT61A, JAML, RPSA, C4BPA, DHX58, CPEB4, ENPP4, GATM, CHORDC1, MAPK3, CAMK4, KAT2A, PTPN6, VIP, MAP7D3, PSMB10, DEFA1, ATM, NDST3, CRHR1, DEFB1, UBXN1, DUSP10, MRPL17, PYGB, ITGA9, SLX4, PIWIL2, ISCU, EXOC5, RGPD4, TRAF6, FGR, JAK3, YWHAE, SOAT1, FRAT1, MYB, KIF14, TRIB2, HNRNPF, SRSF12, AGGF1, GDF5, INPP5K, APC, SEMA3B, B4GALT7, TP53, F2, GNG5, TIMELESS, ILK, RCC2, FLOT1, ULK3, B3GNT3, TLR9, PI4KB, STK38L, MAD2L2, TERF2IP, NLRP12, CNTN4, NDFIP1, MAPK8IP2, PTPN22, CDK4, PRKRA, ABRAXAS1, CYP2D6, MYL3, SLC44A1, HTT, PLPP5, SOX9, ACSM2B, TAF3, PTH, RHOV, CTBP1, SP7, PGA5, LYG2, ST3GAL4, GNG4, APC2, TLR8, CEP83, ACOX2, KAT2B, CHST11, TMBIM6, CSNK1G1, PDE7A, DNM2, AUH, LOXL4, PRKAG2, COX10, NOS1, RAB13, BBS7, RPL39, MAPKAPK3, RORC, DYNC1LI1, RAB26, FSCN3, RPS6KB1, ATP1A1, BAG6, COL1A1, H4C1, ANO1, HRC, PUS7L, MYL12B, PIN1, MYOC, SLC27A1, DBT, PDGFB, RTEL1, SLC25A11, LPCAT4, BMPR2, MT-ND4, GRIA3, RYR2, METTL22, PRKD1, ZPR1, CAPRIN2, MCM4, SIRT1, CHMP4B, PRSS2, REG3A, FXR2, YEATS4, PCK2, ATP5MC2, PKD2L1, CCL4, DCTPP1, CNOT8, EP300, HOOK3, NRDE2, HMGB1, SNRPG, PHIP, PYCARD, EXOSC9, ATP6V1A, ESRP1, CDK2, CLSTN1, BCL3, PPIB, S100A11, HM13, DMD, EPHA1, USP30, ATXN2L, LRAT, ACAT1, KCNS3, PFN1, RASA4, STK3, TJP2, ADM, CIAPIN1, ENPEP, GBP1, CLCN6, PIP5K1A, ALDH1L2, BLOC1S3, IDUA, NHEJ1, KAT6A, PLCB1, BHLHE40, DEUP1, CDO1, MEGF8, BCAR1, SPEF1, CPE, GLI2, GAK, RACK1, KARS1, ADCY5, B4GALT6, SMCR8, CERK, SKIC8, CLDN10, RAF1, ASCL1, VPS25, CD55, CRP, PLA2G4B, TRIM32, KCNE2, P2RX7, RBM24, ANP32D, OAZ2, SPRR2G, GHRL, NUP205, PSMA3, DLG5, IL1B, KLK1, DGKB, HDAC1, STK24, SIK1, ATG4D, RB1, RASA2, SON, GDPD1, UBE2R2, AP1AR

Column: DataSheet_1.xlsx-Supplementary_file_1-Unnamed_19
Caption: R-packages limma (28) and clusterProfiler (29) respectively. The gene set libraries for GSEA ( **Supplementary File 1**)  Gene set library for GSEA  Click here for additional data file
Genes (1752): NF1, CREB5, GPNMB, MT-CO1, PKD2L1, CDC37, B3GNT6, CD27, CRTC2, LSR, DDX5, CYP1B1, AHCYL1, SFI1, CCDC63, P2RX2, LYPD6, SOX9, STX16, FOXQ1, SRI, NRG4, PNKP, MAPK7, MAN1A1, PAIP1, COX16, PARN, POLR2D, VAMP3, RHOJ, RNF14, IRS2, IFI6, PLEKHM2, PTGES, ROR1, CLDN10, CFHR2, ALDOA, REEP4, ACO1, RACGAP1, SLC25A32, CTNNB1, TRIM6, WASF2, CNOT1, EXOSC2, CCND2, EPHA1, PDHB, SCT, ROPN1, CCNF, RAB17, DDAH1, ADM, DBI, ABCG4, MAN2B2, EIF5B, ATP2C2, DSG2, ACHE, KAT6A, CYP2R1, SSU72, SF3A1, ZDHHC4, PIK3R3, ECHS1, EPPK1, AGPAT1, TP53, ROCK1, IL6R, TUT4, FOLR1, UBIAD1, SH3BP4, POLRMT, PSME1, KIF20A, ATP6V0D2, CCAR2, BBS4, ASCL1, LACTB, MOCS1, AGO1, RP9, CSTB, CDK10, CASP3, DHX9, SYNJ1, H4C3, SRSF4, ITM2C, GSTA4, STX3, USP33, HTT, RPL12, TRIM39, ABL1, GEMIN2, ZNF675, RPN1, ENPEP, CD4, FKBP4, NEURL1, PSMB11, TNNT1, ACAT1, LINGO1, CSF3R, DCUN1D4, SCN3B, FOXA2, MEIS1, TH, CASP8, TAP2, EPHA4, STX1B, STXBP1, GRIN3A, STEAP3, LEF1, AMACR, CDK4, DKC1, DDX39B, SLX1A, GNB4, DCP1B, PLCB2, ALOXE3, DPYSL3, NDUFAB1, PDE3A, C2CD5, SLC25A33, ATXN7, EEF1AKMT1, MYH6, SDC4, RELN, CD47, MT-ATP6, ALOX12, NHLRC3, TSR3, PPIB, ANLN, PABPC4, STIM2, PTK2, POMT2, MOGAT2, SUCLG1, HIPK3, ATM, CDH18, MGARP, GEMIN5, VPS4A, POLR2A, ATP5F1C, HNRNPC, NSFL1C, PDE3B, PDCD5, SPOCK2, RPL28, MPHOSPH6, NEIL1, DLG4, GLUL, SLAIN2, ALPK3, PTPN9, PIGN, CD86, TNFSF15, MRPL19, TRIM33, RPL10, PNPLA1, DCP2, RAN, SLC43A1, POFUT2, FMNL1, HMGB1, ZNF655, GALK2, TARDBP, CYSLTR1, MCU, BST1, PAFAH1B1, ABCB7, ENPP6, AUNIP, PDCD2, KLF11, OSTN, KANK2, WDR62, CPEB3, TIMM21, UBE2D2, BHMT, WDR81, WAC, CD274, TAX1BP3, IL4, CAT, SEMA3F, RASA1, PSMF1, FSHR, FBF1, CKLF, FRMPD2, CHRM3, PLCD1, SNRPF, CENPS, USP36, ATF4, GNGT1, VAMP8, SELENOS, FOXO1, CHRM1, CFL1, RREB1, UBE2N, FAP, H2BC1, HNRNPD, UBE2V2, STX4, YBX1, HLA-DPB1, PI4KA, HNRNPF, TIMP1, CAMK2B, IL1B, OGDH, RNF41, PTH, DRC1, UTP20, C4A, CDK15, CRIPTO, DLC1, ABCG5, GATA6, ARL2, BEX3, CRH, CEMIP, HMGB3, LPIN3, POT1, ITGB1BP1, PEX16, TNFSF4, SLC51B, CDKN3, RYR2, CASQ1, MYL9, DRD2, HERC5, AKAP8L, AP5Z1, KRT16, GLRA1, DLL1, MAP10, CDO1, PIGT, MT1E, PLAA, S100A12, GTF3C3, PLCB1, HPRT1, TNRC6B, MYOM2, NLGN2, BACE2, STOX1, CLIC4, STK4, CSF1R, SAMD8, CSNK1G3, JTB, BCL2, DDR2, APOBEC3C, DCLK1, FCER1G, USP1, PTPN23, PKN2, CDK5, PANK2, ADIPOR1, CLNS1A, WWC1, ATP2C1, RBM4B, LPIN2, ZFPM2, ADGRG1, GALNT10, FER, KATNB1, PIGV, MUS81, MYOM1, SPG11, ARHGEF7, PNRC2, ULK2, MYO3B, ATG2A, NDUFB11, NDNF, CDIP1, SEMA7A, RBCK1, ABCD1, BEND3, NSRP1, SEMA5B, ACVR2A, GAS6, ZDHHC24, VPS11, HSD17B8, VIM, MRE11, DSCAM, MYH9, SLC26A7, CD244, GPI, PNLIPRP2, RPL15, PLVAP, LAMTOR1, ADAM17, RPS19, BCAT1, DCUN1D3, ANGPTL4, RPS27L, PEMT, UBE2D3, OPTN, DIO2, MBL2, CRYAA, NTF4, CRY1, CD44, KDR, IRF6, SLC3A1, IL12RB1, PCDHB6, TECR, CYP1A2, MAP2K2, GPS1, SLCO2B1, MLC1, IL7R, STAC3, RAB35, BMP3, CBY1, BMP2, PSMD10, KPNB1, UTRN, LAPTM4B, RAMP2, PTPN22, RAC1, PLEKHH2, EPHA2, PSMC6, ITGA7, ATG4C, HDAC4, VCPIP1, ALDH1A3, AURKB, RAPGEF3, CAMK2A, EPHA3, METAP2, DDX3X, BTRC, AWAT2, FZD10, TWIST1, TRMT112, OR56A1, VN1R5, SRC, CD247, NPR2, DOCK5, BMP4, MAP2K7, ULK3, SRSF9, RPL29, CXCL2, EPO, ARF5, RABGAP1L, CYP11B1, UBQLN2, LHX1, PSPH, PSMB7, KIF20B, IL2, FBP1, NUMA1, MTFP1, BMP6, ITPR3, SIRT4, PMPCA, DTD2, SLC26A3, SFRP1, CCNT1, DOCK1, SAA1, LPIN1, PSMD14, ITIH1, PIAS2, KCNG2, SLC11A1, NOTCH2, CLU, UCN2, CENPM, CYP11B2, MNDA, CDA, RPP25, VTCN1, KCNQ1, PYGB, PPARG, SNW1, PNOC, FAM120B, AGTR2, TMPRSS6, CHMP4B, HECW2, CT45A8, SLC26A8, APOD, CEBPA, ARPC4, ITGB3, NEUROG1, TSPAN7, HLA-F, CACNG2, ELF3, VDAC3, WNK3, ADA, RNF222, NOX1, CEP89, RALA, RPS6KA5, CD6, OR8G1, MYO18A, DHRS7C, GSTA1, DDB2, ENO2, SDC3, GNG2, PKD1, NRP2, CRYM, DAGLA, HSPH1, SLC12A2, IVD, CENPO, ADCY9, RAF1, RBX1, RAB7A, HSPA1B, LCLAT1, WAS, ALDOB, COL3A1, CDH13, STX1A, NKX2-5, APOE, ENPP1, TMEM79, STXBP4, PIK3CA, TCL1A, GPATCH3, NCOR2, RBMX, FITM2, CSPG5, IFNK, KIFC1, HPD, NSD3, CATSPERB, MOGAT3, KCNH2, CCL5, CYP7A1, IL2RA, ADCY3, LRP1, MAPK12, ST3GAL5, KLK1, MIXL1, CRIPTO3, RAD17, ERCC6, SLAMF1, GCK, PANK1, CEACAM1, DSCAML1, TNFRSF1A, CDH12, ANKLE2, APOA1, PTRH2, SEMA3E, DYRK2, SASH1, MXI1, SHMT2, PLA2G4E, DLG1, KCNK1, POLD1, MAPT, TAOK2, TRRAP, CHMP7, RPS6KB1, RAB40B, MTCL1, RPP21, PSMD13, GADD45B, PTPRU, GSK3B, EXD1, LCP2, RAP2A, CORO7, HNRNPK, TBPL1, RFX8, HNRNPA0, MTREX, CCL13, PPP1R8, EID2, CENPL, FGF2, PTEN, PTPRQ, IKBKE, NOTCH1, PANX1, SP1, PNCK, LZTS1, SYS1, MYL6, RFFL, SLC25A10, CASP6, EXOC4, IRS1, S100A10, ITGB2, PTPRD, DMC1, CBLL1, MYC, PIK3CD, SBDS, KDM1B, BTG4, OR6K6, WFIKKN1, ADRA1A, ORM1, ARHGAP35, ILK, CXCL6, FOXE3, ATP6V0D1, HTR2C, AQP7, NLRP12, BMPR1A, RNF220, ATG4B, FGA, PABPC1, MEIOSIN, SLC7A10, TESK2, AURKA, GDNF, WDR1, RB1, SEMA3B, ZNF274, PLA2G10, NLGN3, LY6E, TXN, ERCC1, MICU3, TNF, ATP5PO, TAOK1, LIX1, CLK2, ERRFI1, PDE5A, PXDN, SELENON, PPIA, DLG5, GCNT2, RPL11, TMEM161A, CPEB1, SMYD1, CRKL, ANKRD1, STAB2, ICE2, CLIC2, STXBP6, TRIM16, CCL3, ROR2, FAS, KCTD13, S1PR3, SLC1A3, ITGA8, WDR33, EMD, PLAAT5, MYRF, ATP10A, CRYAB, PHF1, POLR3C, LRP2, TP53I3, LEP, STOML2, TRIM36, COL12A1, PDCD10, CNOT2, IAPP, LGALS9, MMP14, NR1I3, MIOS, RUVBL2, SERPINE1, HEY2, RSRC1, LRP4, TRIAP1, PIGG, IRF3, VMA21, PFN2, NRARP, GTF2E1, DRC4, CNOT8, HTR2B, FXYD2, NUDT15, H4C1, CCL8, NLGN1, TGFBR3, WDR91, CSF3, GPR65, PDPN, REL, SPEF1, TCF3, H4C2, CD38, LLGL2, ODAD1, FHOD1, TRIM21, LETM2, IL2RB, TOMM7, TMEM106B, CHD6, CDK5RAP3, GALNT11, ZNF431, MYLK2, APP, CAPN11, SLA, LTA4H, ABCC1, NDRG4, GRK2, ABCD2, PRKN, CHMP4C, IDE, STUB1, MDK, MTAP, FOXC2, ADCY5, RPS27A, MRNIP, CDH15, BSCL2, MORC3, ULK1, SEC24D, PC, MRRF, PPAT, ACSM2B, PSME2, NGEF, HAGH, PHF8, JPH4, MEOX1, MLXIPL, C1QTNF1, FNIP1, AKT3, HDAC5, SLC25A37, MRI1, UGGT2, FNTB, BAMBI, NLRX1, UGT1A7, PTPRO, PMAIP1, PXMP2, HOXB4, MAPK1, RETSAT, COPS3, CAV1, IFNG, AGBL4, AQP1, AP2A1, CTRL, MIP, JADE1, ABCB1, LRP5, OPN1MW3, S100A9, TBC1D24, IL5, WDR82, TBC1D23, IFT88, CRYGC, CALR, HSBP1L1, SNRNP25, B4GALT6, BLM, ALDH9A1, TADA3, RPL27, GRWD1, CXCL3, SCD, ZC3H11A, ADCY2, NCAM1, DHX36, SYT13, ZNF157, B3GNT5, NLRP11, GSTA2, CUTC, KIFAP3, ERCC4, BRAF, CCL1, RHD, TERF2IP, RRAGC, ATF3, CCT5, PSMC5, NDEL1, TLR9, RPS5, OAZ3, PRKAG2, LTF, SPACA3, LCP1, PLXNB3, CCND1, DAZL, CEP250, LAMTOR5, MED30, TLR7, PKP4, IRF9, ACOT7, AFG1L, CLDN2, CYCS, PAFAH1B2, BBC3, GLI2, CFTR, EDNRA, DGKA, SCN2B, ARHGEF39, KANK1, MRPL13, CCL2, SHH, RPL26, NCF1, STMN2, GBE1, CDK13, SAMTOR, UBC, NRAS, BCL3, NSMF, CXCL17, SLC23A1, PGK2, TOMM70, ABRAXAS2, CHMP5, CHMP3, MYBBP1A, RBMY1C, CCNH, HSPA1A, PGM2, TRADD, PINK1, KAT2A, SCARF2, AGRN, SPRR4, DYNLT1, RIOX1, PF4, NECTIN2, CACNG4, SLC22A2, NIF3L1, AKAP9, PCDHB7, TFPI, EPHB2, HSD17B4, MRPL18, CNIH3, APELA, NUP62CL, PYDC1, ID4, INTS7, COMP, CHORDC1, NUGGC, SUPT6H, SMARCB1, CRY2, KLRK1, PAK2, KIF9, BLOC1S5, IPO5, PRKAA1, CASQ2, GPER1, BICDL2, NPFFR2, CERS1, FXYD1, HAND2, IL6, UBE2V1, ID2, MSRB2, CEP192, PPID, CAMK2D, FXN, SDCCAG8, NOP10, NDUFS4, FCN1, BAK1, OLFM1, HOXA13, RNF168, AMIGO1, PARK7, LOC102724197, ITGA6, FGF1, YARS2, NEK10, ADCY1, CD207, PTPN6, HRAS, GSAP, NES, TIGIT, ATF6B, DNM3, CEP63, ATP5F1A, PAEP, RAB5C, BMPR2, HES5, HSP90B1, CILK1, HEXB, ARF6, LCE4A, BIRC7, MTMR2, NEDD4, TMX3, TENT4A, TIMM9, CD84, VWA2, ALDH1L1, GSK3A, CALML3, OTC, F11R, POLD2, MTPN, AKR1D1, PPP2R5E, TRAF6, MAPK10, CIB1, ZP3, PPP1R12C, CREB3L4, GPM6B, FGD3, WDCP, PLAAT3, RAB3GAP1, ZNF639, ASB7, NPAS2, SCN1B, MAD2L1, MACROH2A2, TATDN1, PSMD12, WT1, C8B, LAMTOR4, SCX, ST3GAL2, ADAM8, SH3BP5, GAL3ST3, TANK, CHPF, MAOA, SHANK2, ANGPTL3, CHRNG, SLC5A6, NOL10, TUBAL3, FOXA1, SKIC8, TFDP1, RP1L1, PTPRC, CNTN1, SERPING1, MESP1, ENG, SFRP2, APC, HM13, CEP126, F13A1, MMACHC, HAP1, SHANK3, ACP3, MDGA1, BID, WNT1, TFDP2, SLC22A9, PRKAA2, USP6NL, SRSF7, SRSF6, MRPL30, PAX8, FRAT2, RAD50, BICC1, PCDHB9, RAC2, PHLDB2, MVB12A, SEMA3A, ADCY10, CDK5R2, MTERF1, WHAMM, RUNX3, CCNK, APC2, CENPH, RELA, BMP5, ZFYVE9, SEH1L, KIF5A, RAD9B, MPI, MTHFD1, SQSTM1, PYCARD, FES, AKT2, ARTN, AIDA, PBLD, DRD4, TTN, PSTK, SARNP, TAL1, SKP1, IFITM3, NIP7, BRCA1, NUP35, GRB14, RAB1A, MTIF2, TENM1, FERMT3, NR3C1, RAMP3, PPT1, CRLF3, SLC1A1, SLC25A5, GALNT13, CES1, TGFA, VCL, FPR2, PPA2, SLC9A3, RGS8, POLR3B, PTTG1, UBE2K, PCSK5, PIK3R2, PDXK, NUPR2, DENR, DLD, NF2, STRIP1, IFT20, ANOS1, SRD5A1, SLAMF6, RHCE, TBX3, CTDNEP1, ATP1A2, MTFR1, HYAL4, EHD1, ATP1A4, PER1, BHLHE40, CATSPER3, UFD1, ACOD1, PNMT, PLOD2, PARP9, UTS2, EIF4G1, AGT, LRRC70, ITGA11, NDUFS3, IFT22, KIF11, OCSTAMP, NHLRC2, MTHFD2, XRN2, BTC, MERTK, NOD2, PIGU, ATR, MDM4, OR56A5, ALDOC, EPB41, DDX39A, TAS2R7, UBE2O, DEAF1, CDK16, CELF4, MAPKAPK2, PCLAF, KDM1A, PRKCB, GRIA3, RARB, INHA, HCN3, ZNF658, PID1, DHCR7, YAP1, HPN, GABRR3, ANP32D, CPS1, WNT4, GALNT12, SCO2, EXOC1, PIM3, TLR3, NEK2, RAB38, MYH8, SNRPC, P4HB, EPPIN, ERP29, APOA4, RHNO1, SERPINE3, AGO3, CPAP, LTB, ZFP36, CLDN8, GDF10, MICU1, NLRP10, WFIKKN2, NUP37, VPS4B, EZR, KMT2D, DEPDC5, CRYL1, SLC22A12, SOX3, AKR1B10, SMARCAL1, TSC1, MAPKAPK5, LONP1, GUCY2F, UGCG, RFX5, AGER, AGRP, ADARB1, PIWIL1, NOP53, TEK, LAS1L, PHLPP1, CSPG4, ISCA2, CUL4A, SULT1C4, GREM1, CLASP2, CD69, TBXA2R, LDLRAP1, PCK1, SERPINB13, GALNT14, ELANE, NRP1, POP1, CPEB4, C2CD4B, TARS2, MAPK14, CD40LG, P2RX3, SPTSSA, VIP, L3MBTL1, COX4I1, SLC39A7, ADARB2, EREG, EGLN2, GPS2, CDK6, ADCY8, TGS1, CENPN, CXCR4, UQCRQ, FFAR2, TERT, SPRY2, TRPV5, ADGRB2, OBSL1, TNFAIP3, SHTN1, B4GALT5, SP100, PPP1R42, TOMM20, PSMC2, IL17F, UQCRC1, IGSF8, TICAM2, EPAS1, HCRT, PSMC4, CTSC, RAD51AP1, ALDH1L2, CDH7, OTUD5, IFITM2, RAB18, DAB2, ANP32E, MT1H, CSNK1D, HRG, HLA-C, RPUSD4, TGOLN2, PPARGC1B, TOP1, MYL12B, CD24, XIAP, ATP6V1D, SLC22A8, MPHOSPH8, SC5D, ATP5PF, BBS5, MDM2, MVD, PLK2, SYT11, FGL2, PFKP, STAM2, DBT, AAR2, GAPDHS, DLGAP5, CCNT2, ACSBG1, TLR4, ANG, TCAP, LRRC8C, GIPR, MYH3, KCNE1, CXCL8, NDRG1, BIRC3, SCG2, VPS28, PGAM4, RIPOR1, AKT1S1, S100A7, IL22, ADAM9, KCNJ2, NRXN1, VPS25, SGK1, GPD1L, CNOT12, RBM26, KANK4, AGXT, GNE, AKAP6, PYDC2, SLC2A8, INPP1, UBA52, FASTKD1, CDK14, INPP5K, PRSS23, GTF2B, ATG2B, MTMR3, SPOPL, MCL1, NELL1, PPP1R3C, WNK1, CSTF3, CRHR1, RNF5, EIF2B2, DLL4, VAMP2, PRKCQ, PSMC3, GOLGA7B, FCGR1A, OR4C11, DOT1L, IFNL3, BAX, NUP205, FGFR1, CHMP2A, UNC119, OR13C4, CNTN4, RCC2, ASB1, FA2H, ANTXR2, CALM2, TIMELESS, PNPLA5, TPP1, PFKFB3, EXTL3, FFAR4, ATP23, POLR3G, EVI2B, FAR2, CEBPB, PAK1, CERS3, CHIC2, NEDD8, FDFT1, FDXR, AQP5, SLC48A1, AEBP1, KIF1A, APOC2, CHD7, PINX1, ZMYND11, GEMIN4, SP7, CD28, CALM1, GOLPH3, SNX33, CREB3L1, SCG5, LMX1A, CEP97, SLC17A3, TIMM17B, HSF1, CT45A2, LARP6, CLK1, KARS1, RTN4R, ADGRB1, PFKFB1, DYNC1H1, MYADM, DDB1, HK3, IL1RAPL1, PPEF2, SCO1, DYNC2I1, MAN2B1, SIGIRR, WDR83, ERBB3, FGFR3, CHST1, MEFV, ATF2, B3GNT3, IL12A, LRFN2, CT45A6, NUDT12, XYLT2, HSP90AB1, BMPR1B, TSG101, SMPX, ATP5MC1, TRIM13, PLEKHM1, SEMA3C, HLA-DMB, CD14, GPRIN1, MUC2, SPTBN1, CCN2, SEC61B, LGALS13, CLASP1, DTL, MYL4, GADL1, ACSBG2, CLSTN3, PSMD9, ALOX12B, JUNB, PIN1, YWHAE, FGFR2, SEC61A2, SDC1, TNP1, ESD, TLN2, CYP2C18, ZC3H12A, NDFIP2, CREBL2, UQCR11, SLC25A6, TRABD2A, TLR6, PRUNE1, MYO1C, ADAMTS13, PCDHB3, HAX1, INHBC, GEMIN7, SLC27A5, F2RL1, PIGH, SUMO1, IL12B, HOXD3, ELOVL1, PROS1, MEX3A, DAND5, ADCY4, LMOD1, RNF2, FGF10, KLRG1, CCKAR, TUBGCP6, INTU, IRAK1, B4GALT1, IQGAP1, BCOR, CTH, NUP50, RASA3, TNNI1, BMP2K, NCK1, FOXC1, SNCA, HPGD, PCDHB5, PGM1, DMAC2L, ARL2BP, SULT4A1, PDCD6, PLPPR2, DSC2, LPXN, PEX11A, BASP1, IDO1, SLC25A11, CAMK4, CENPP, H2BC12, EVL, GOSR1, SLC36A2, C2CD4A, NR5A1, FBN1, OS9, S100A8, NOD1, CFC1, ARFIP2, NPAP1, TMSB4X, BCL2L11, ASB5, ATP7A, METTL2A, SCARB1, PRKD2, MYH14, CLCN5, SRSF3, POLE2, TBC1D28, SIK1, GMPPB, TIFAB, TBX20, CXCL12, CLCF1, CDK7, CHEK1, FBN2, DERL1, CALML4, NODAL, ULK4, LTB4R2, DENND5A, EI24, NHP2, PLEKHF1, RPS24, CELF1, BNIP3, MCM5, ORAI1, ARAF, CNOT9, PLXND1, MYL2, ROCK2, ABCG1, IPO4, RRH, PSMC1, LRP6, NUCLEOLIN, CKS1B, MRAP2, BLVRB, SPTBN5, ITPA, SHC3, SNRNP27, FAR1, FOLH1, SNX19, POC1B-GALNT4, TC2N, POLE3, CALM3, ETFBKMT, CYP1A1, TMEM135, HDAC6, PLXNB1, BSG, CRLF2, MAD2L2, VIL1, ZFP36L1, MFAP5, TRIM15, LY96, SLC25A42, ADPRH, ATP6V1B2, RFX6, PFN1, FEZ2, SETD2, SLC27A1, CABIN1, HHEX, ZNF335, RGS4, FOXP1, BCAR1, PI4K2B, CHMP4A, XRN1, ARPC5L, SOX6, ZCCHC9, TWF2, VIPR2, S1PR1, VSTM2L, ORC5, CXCL9, SLC38A3, SAXO6, PML, PTPRR, LIMS1, ARHGEF2, CDH8, TFAP2A, HIF1A, ABRAXAS1, NME7, CYLD, SFTPA1, NPR1, E2F2, SMPDL3B, CLTA, ERGIC3, PHIP, RGS2, PTK2B, NDUFB9, NUP42, AKT1, PPP1R37, PFN4, PLA2G5, ALDH18A1, PTPRN, GGACT, INS-IGF2, RAPGEF1, DRD3, EEF1D, TRMT61B, CLTC, HIP1R, POMK, SCNN1B, NFKBIA, ATP2A1, MBIP, TCIRG1, APLNR, MYH7, MT-ND1, THBS1, SDC2, ACOT4, RAD51D
